Paper: PMC11338065
Source: Rummagene, which extracts columns of genes from supplementary tables. Genes are given as human symbols even where the study used another organism, and not in the table's order.

Column: main.nxml-Table_3-Target
Genes (22): CDC42, AXL, RBL2, MSH2, DICER1, RHOA, MACC1, E2F1, MSH6, FSCN1, PDCD4, SMAD4, KRAS, PTEN, NOTCH1, A1BG, SHC1, MDM2, DNMT1, ITGB3, ZEB1, CD274
